Paper: PMC5657558
Gene lists read by software from the paper's tables and supplementary files (Rummagene). Names were converted to human gene symbols, whatever the organism studied; row order is not kept.

Column: v1.xml-Table_1-Promoter_Hypermethylation_of_tumor_suppressors
Genes (13): APC, CDH1, CDH13, CDKN2B, DAPK1, MGMT, MLH1, RASSF1, RB1, SHOX2, TP53, TWIST1, VHL
